Paper: PMC10528377
Source: Rummagene, which extracts columns of genes from supplementary tables. Genes are given as human symbols even where the study used another organism, and not in the table's order.

Column: foods-12-03466.nxml--Gene
Caption: (Thermo Fisher Scientific, Waltham, MA, USA). The synthesized DNA was amplified using each primer (**Table 1**)  Primer listGAPDHRFASG6PDSREBP2HMGCRSREBP1-CMEc/EBPβKLF2PPARΥFABP4c/EBPαACC
Genes (8): FABP4 FAS G6PD GAPDH HMGCR KLF2 MMP12 SREBF2
